Paper: PMC7925880
Source: Rummagene, which extracts columns of genes from supplementary tables. Genes are given as human symbols even where the study used another organism, and not in the table's order.

Column: fphar-12-627920.nxml--Antibody_name
Caption: to a standard method. The dilution ratio of the primary antibody is shown in **Table 1**  Primary antibody information in Western Blotting experimentASBTFGF 15FXR1OSTαCYP7A1CYP8B1GAPDH
Genes (5): GAPDH, FXR1, CYP8B1, CYP7A1, SLC10A2
